Paper: PMC9481612
Gene lists read by software from the paper's tables and supplementary files (Rummagene). Names were converted to human gene symbols, whatever the organism studied; row order is not kept.

Column: 41467_2022_Article_33227.nxml--Protein_1
Caption: search program38. Sequence coverage of augmin subunits ranged from 67.6% to 99.7% (Supplementary Dataset **1**)  Intersubunit crosslinks identified in purified augminΔH6C complexHAUS4HAUS6HAUS7HAUS3HAUS2HAUS8
Genes (8): HAUS6, HAUS3, HAUS8, HAUS7, HAUS1, HAUS4, HAUS2, HAUS5

Column: 41467_2022_Article_33227.nxml--Protein_2
Genes (6): HAUS4, HAUS6, HAUS7, HAUS8, HAUS3, HAUS2
